Gene lists read by software from the paper's tables and supplementary files (Rummagene). Names were converted to human gene symbols, whatever the organism studied; row order is not kept.

Genes (12): ABCD3, ATP7A, ATP7B, CCS, GAPDH, HSPA5, MT-CO1, NDUFA9, SDHA, SOD1, TGOLN2, TOMM40
Column: ghosh_hmg_2025_supplemental_data_final_ddaf123.docx-0-Antibodies

Paper: PMC12449214
